Paper: PMC3601955
Gene lists read by software from the paper's tables and supplementary files (Rummagene). Names were converted to human gene symbols, whatever the organism studied; row order is not kept.

Column: pone.0059369.s002.docx-1-Gene
Caption: pMKO.1puro vector [32]. Oligonucleotide sequences for previously unpublished shRNAs are provided in Supplemental Data (**Table S1**)  Primer Sequences. (DOCX)  Click here for additional data file
Genes (6): ADORA1, BCL11B, CHD4, NCEH1, SPRY1, TGFBR1

Column: pone.0059369.s003.xlsx-BCL11BdiffExprFDR10_0LgRto1_000-DisplayName; pone.0059369.s003.xlsx-BCL11BdiffExprFDR10_0LgRto1_000-Name
Caption: This analysis identified 118 genes down-regulated by BCL11B and 26 genes up-regulated by BCL11B (**Table S2**)  BCL11B RNAseq Data with FDR 10% and 2 fold change. (XLSX)  Click here for additional data file
Genes (138): ABCD1, ACP5, ADCY6, ADGRG7, ADORA1, ANGPTL4, ANKRD24, APOBEC3A, APOBEC3B, APOLD1, AQP1, ARK2C, ARSD, ATP1A3, ATP6V1B1, AXL, BCL11B, BEGAIN, BIRC3, BOC, BOK, C2CD4C, CA14, CARD10, CATSPER1, CAVIN3, CBLN2, CDH6, CDK6, CHPF, CLIC2, CMTM7, CORO2A, CSF1, DHRS7, DKK3, DNAJC22, DRAXIN, DRC8, DTX4, EBI3, ETHE1, FADS3, FAM114A1, FBLN5, FUCA2, FZD5, GLI1, GMPR, GPER1, GPX3, GREB1, GSG1, HAGHL, HJV, ICAM1, IGDCC4, IL2RB, INPP1, KCND1, KCNE3, KCNJ4, KCTD15, KLHDC7A, KRT34, LIPG, LPAR4, LRRC32, LRRC75B, LUM, LYN, MAPK12, MCOLN3, MFAP2, MMP3, MOCS1, MPZ, MSI1, MTHFS, NALF2, NCEH1, NFAM1, NOS1, NPAS1, NR1H3, NUAK1, NUDT16, PAK6, PCOLCE, PGF, PHETA1, PHOSPHO1, PIPOX, PLVAP, PPP1R26, PRR7, PTPRE, PTPRZ1, RAI14, RASGRF1, RIMBP3, RIMBP3B, RIMBP3C, RPS6KL1, S1PR1, SAA2, SAMD11, SCHIP1, SDC1, SEMA6B, SERPINB7, SH2D3C, SLITRK6, SNX33, SPIN3, SPRY1, SPRYD7, SUOX, SYNDIG1, TBXA2R, TFPI2, TGFBR1, TGFBR3, TGM2, TINAGL1, TINCR, TLCD1, TMCC2, TMEM151B, TMEM154, TP53I3, TPCN1, TRIM9, TUB, UPP1, ZBTB46, ZBTB7B, ZSCAN9
